Paper: PMC10801076
Source: Rummagene, which extracts columns of genes from supplementary tables. Genes are given as human symbols even where the study used another organism, and not in the table's order.

Column: Table_1.xlsx-Sheet1-Exposure
Genes (8): CCN1 CCN2 IGFBP1 IGFBP3 IGFBP4 IGFBP5 IGFBP6 IGFBP7
